Paper: PMC11951699
Gene lists read by software from the paper's tables and supplementary files (Rummagene). Names were converted to human gene symbols, whatever the organism studied; row order is not kept.

Column: KEPI_20_2477850.nxml-Table_2-Symbol
Genes (23): BMP7, CA4, CRMP1, DRD2, ESRRA, FKBP6, HIF3A, HPSE2, KLHL29, LUM, NEFM, NTM, PCSK6, PTK2B, RNF213, RP1, SEMA6A, SERPINE2, SLC24A4, SLC9A3, SPTBN1, TNS2, TRIM27

Column: KEPI_20_2477850.nxml-Table_3-Symbol
Genes (15): ABAT, BLCAP, EIF4E, FMN1, GABBR1, HLA-DQB2, HOXA5, IL5RA, KCNH2, MKRN3, NUDT12, PON3, RNF39, RWDD3, THBS1

Column: KEPI_A_2477850_SM8289.xlsx-Planilha1-Unnamed_2
Genes (31): ABAT, AURKC, BLCAP, CLIC3, CSGALNACT1, DDX43, DIRAS3, EIF4E, FMN1, GABBR1, HLA-DQB2, HOXA5, IL5RA, ISOC2, KCNH2, LYPD5, MKRN3, MYCBPAP, NUDT12, PIWIL2, PM20D1, PON3, RHOJ, RNF39, RWDD3, SORBS2, THBS1, TMEM232, TRAM1L1, ZDHHC14, ZNF562

Column: KEPI_A_2477850_SM8287.xlsx-Planilha1-Unnamed_2
Genes (114): ABTB2, AGO2, AOAH, ASB14, ATG2A, AUH, BARHL1, BIRC6, BMP7, BSCL2, C1orf21, CA4, CAMKMT, CASKIN2, CDH22, CRMP1, CRTAC1, CTNND2, CXXC4, DMRTA2, DRD2, DYNC1LI2, ELSPBP1, ERN2, ESRRA, ETNK1, FAM13A, FANCC, FAXDC2, FCRLB, FGF12, FKBP6, GALR3, GPR135, GPR137B, HAND1, HIF3A, HPSE2, HUS1, ICA1, KCNIP2, KIF12, KIF21B, KLHL29, LRFN3, LTV1, LUM, MGAM, MMP24, MYO1C, NEFM, NFKBIB, NR2E1, NSMCE2, NTM, NXN, NXPE3, OR11A1, OVOL2, PALLD, PCSK6, PCYOX1, PEX12, PHGR1, PIPOX, PITPNC1, PPFIA3, PRKCE, PRMT6, PTK2B, RAPGEF4, RASAL1, RBM17, RIPOR2, RMDN1, RNF213, RP1, RUBCNL, RXRB, SAMD10, SART3, SDK2, SEMA6A, SERPINE2, SLAIN1, SLC24A4, SLC47A1, SLC9A3, SORBS2, SPTBN1, SRPRA, STARD13, STK10, SUN2, TACC2, TAF7, TES, THSD7B, TLX3, TMEM201, TMEM44, TNS2, TRAM1L1, TRAPPC9, TRIM27, TRIO, UBE2L6, UNCX, VAX2, VRTN, WNT9B, ZNF468, ZNF532, ZSCAN22
